Gene lists read by software from the paper's tables and supplementary files (Rummagene). Names were converted to human gene symbols, whatever the organism studied; row order is not kept.

Genes (761): AAK1, ABCC1, ABL1, ABL2, ACTR2, ACVR1, ACVR1B, ACVR1C, ACVR2A, ACVR2B, ACVRL1, ADCK1, ADCK2, ADCK5, ADK, ADPGK, AGK, AK1, AK2, AK3, AK4, AK5, AK7, AK8, AK9, AKT1, AKT2, AKT3, ALDH18A1, ALK, ALPK1, ALPK2, ALPK3, AMHR2, ANKK1, ARAF, ARSG, ATM, ATMIN, ATP23, ATR, AURKA, AURKB, AURKC, AXL, BAZ1B, BCKDK, BCR, BLK, BMP2K, BMPR1A, BMPR1B, BMPR2, BMX, BRAF, BRD2, BRD3, BRD4, BRDT, BRSK1, BRSK2, BTK, BUB1, BUB1B, C17orf75, C8orf44-SGK3, CAD, CALM1, CALM3, CAMK1, CAMK1D, CAMK1G, CAMK2A, CAMK2B, CAMK2D, CAMK2G, CAMK4, CAMKK1, CAMKK2, CAMKV, CARD11, CASK, CCL2, CD2, CDC42BPA, CDC42BPB, CDC42BPG, CDC7, CDK1, CDK10, CDK11A, CDK11B, CDK12, CDK13, CDK14, CDK15, CDK16, CDK17, CDK18, CDK19, CDK2, CDK20, CDK3, CDK4, CDK5, CDK5R1, CDK6, CDK7, CDK9, CDKL1, CDKL2, CDKL3, CDKL4, CDKL5, CERK, CERKL, CERT1, CHEK1, CHEK2, CHKA, CHKB, CHUK, CIB1, CIB4, CILK1, CIT, CKB, CKM, CKMT1A, CKMT1B, CKMT2, CKS1B, CKS2, CLK1, CLK2, CLK3, CLK4, CLP1, CMPK1, CMPK2, COASY, COQ8A, COQ8B, CPNE3, CRKL, CROT, CSF1R, CSK, CSNK1A1, CSNK1A1L, CSNK1D, CSNK1E, CSNK1G1, CSNK1G2, CSNK1G3, CSNK2A1, CSNK2A2, CSNK2B, DAPK1, DAPK2, DAPK3, DCAKD, DCK, DCLK1, DCLK2, DCLK3, DDR1, DDR2, DGKA, DGKB, DGKD, DGKE, DGKG, DGKH, DGKI, DGKK, DGKQ, DGKZ, DGUOK, DLG1, DLG3, DMPK, DOLK, DSTYK, DTYMK, DYRK1A, DYRK1B, DYRK2, DYRK3, DYRK4, EEF2K, EGFR, EIF2AK1, EIF2AK2, EIF2AK3, EIF2AK4, EPHA1, EPHA10, EPHA2, EPHA3, EPHA4, EPHA5, EPHA6, EPHA7, EPHA8, EPHB1, EPHB2, EPHB3, EPHB4, EPHB6, ERBB2, ERBB3, ERBB4, ERN1, ERN2, ETNK1, ETNK2, EXOSC10, FASTK, FASTKD1, FASTKD2, FASTKD3, FASTKD4, FASTKD5, FCSK, FER, FES, FGFR1, FGFR2, FGFR3, FGFR4, FGFRL1, FGGY, FGR, FLT1, FLT3, FLT4, FN3K, FN3KRP, FPGT-TNNI3K, FRK, FXN, FYN, GAK, GALK1, GALK2, GCK, GK, GK2, GK5, GLYCTK, GNE, GRK2, GRK3, GRK4, GRK5, GRK6, GRK7, GSAP, GSK3A, GSK3B, GTF2H1, GUCY2C, GUCY2D, GUCY2F, GUK1, HASPIN, HCK, HIPK1, HIPK2, HIPK3, HIPK4, HK1, HK2, HK3, HKDC1, HSPB8, HUNK, HUS1, IDNK, IGF1R, IGFN1, IKBKB, IKBKE, ILK, INSR, INSRR, IP6K1, IP6K2, IP6K3, IPMK, IPPK, IRAK1, IRAK2, IRAK3, IRAK4, ITK, ITPK1, ITPKA, ITPKB, ITPKC, JAK1, JAK2, JAK3, KALRN, KDR, KHK, KIT, KSR1, KSR2, LAMTOR3, LATS1, LATS2, LCK, LIMK1, LIMK2, LMTK1, LMTK2, LMTK3, LRGUK, LRPPRC, LRRK1, LRRK2, LTK, LYN, MAGI1, MAGI3, MAK, MAP2K1, MAP2K2, MAP2K3, MAP2K4, MAP2K5, MAP2K6, MAP2K7, MAP3K1, MAP3K10, MAP3K11, MAP3K12, MAP3K13, MAP3K14, MAP3K15, MAP3K19, MAP3K2, MAP3K20, MAP3K3, MAP3K4, MAP3K5, MAP3K6, MAP3K7, MAP3K8, MAP3K9, MAP4K1, MAP4K2, MAP4K3, MAP4K4, MAP4K5, MAPK1, MAPK10, MAPK11, MAPK12, MAPK13, MAPK14, MAPK15, MAPK3, MAPK4, MAPK6, MAPK7, MAPK8, MAPK9, MAPKAPK2, MAPKAPK3, MAPKAPK5, MARK1, MARK2, MARK3, MARK4, MAST1, MAST2, MAST3, MAST4, MASTL, MATK, MELK, MERTK, MET, MEX3B, MINK1, MKNK1, MKNK2, MLKL, MOK, MORN1, MORN2, MOS, MPP1, MPP2, MPP3, MPP4, MPP7, MST1, MST1R, MTOR, MUSK, MVK, MYLK, MYLK2, MYLK3, MYLK4, MYO3A, MYO3B, MYT1, N4BP2, NADK, NADK2, NAGK, NEK1, NEK10, NEK11, NEK2, NEK3, NEK4, NEK5, NEK6, NEK7, NEK8, NEK9, NIM1K, NLK, NME1, NME1-NME2, NME2, NME3, NME4, NME5, NME6, NME7, NME8, NME9, NMRK1, NMRK2, NOL9, NPR1, NPR2, NRBP1, NRBP2, NRK, NTPCR, NTRK1, NTRK2, NTRK3, NUAK1, NUAK2, NUP62, OBSCN, OSR1, OXSR1, PACSIN1, PAK1, PAK2, PAK3, PAK4, PAK5, PAK6, PALS1, PAN3, PANK1, PANK2, PANK3, PANK4, PAPSS1, PAPSS2, PASK, PBK, PCK1, PCK2, PDGFRA, PDGFRB, PDGFRL, PDIK1L, PDK1, PDK2, PDK3, PDK4, PDPK1, PDXK, PEAK1, PFKFB1, PFKFB2, PFKFB3, PFKFB4, PFKL, PFKM, PFKP, PGK1, PGK2, PGM2L1, PHKA1, PHKA2, PHKB, PHKG1, PHKG2, PI4K2A, PI4K2B, PI4KA, PI4KB, PIK3C2A, PIK3C2B, PIK3C2G, PIK3C3, PIK3CA, PIK3CB, PIK3CD, PIK3CG, PIK3R1, PIK3R3, PIK3R4, PIK3R5, PIKFYVE, PIM1, PIM2, PIM3, PINK1, PIP4K2A, PIP4K2B, PIP4K2C, PIP5K1A, PIP5K1B, PIP5K1C, PIP5KL1, PKD1, PKD2, PKDCC, PKLR, PKM, PKMYT1, PKN1, PKN2, PKN3, PLAU, PLK1, PLK2, PLK3, PLK4, PLK5, PLXNA3, PLXNA4, PMVK, PNCK, PNKP, POMK, PPIP5K1, PPIP5K2, PRAG1, PRKAA1, PRKAA2, PRKAB1, PRKAB2, PRKACA, PRKACB, PRKACG, PRKAG1, PRKAG2, PRKAG3, PRKAR1A, PRKAR1B, PRKAR2A, PRKAR2B, PRKCA, PRKCB, PRKCD, PRKCE, PRKCG, PRKCH, PRKCI, PRKCQ, PRKCZ, PRKD1, PRKD2, PRKD3, PRKDC, PRKG1, PRKG2, PRKRA, PRKX, PRP4K, PRPS1, PRPS1L1, PRPS2, PSKH1, PSKH2, PTK2, PTK2B, PTK6, PTK7, PXK, RAB11FIP5, RAF1, RBKS, RET, RFK, RIOK1, RIOK2, RIOK3, RIPK1, RIPK2, RIPK3, RIPK4, RNASEL, ROCK1, ROCK2, ROR1, ROR2, ROS1, RP2, RPS6KA1, RPS6KA2, RPS6KA3, RPS6KA4, RPS6KA5, RPS6KA6, RPS6KB1, RPS6KB2, RPS6KC1, RPS6KL1, RSKR, RYK, SBK1, SBK2, SBK3, SCYL1, SCYL2, SCYL3, SEPHS2, SGK1, SGK2, SGK3, SH3BP4, SH3BP5, SH3BP5L, SHPK, SIK1, SIK2, SIK3, SLAMF6, SLK, SMG1, SNRK, SNX16, SPEG, SPHK1, SPHK2, SRC, SRM, SRMS, SRPK1, SRPK2, SRPK3, STK10, STK11, STK16, STK17A, STK17B, STK24, STK25, STK26, STK3, STK31, STK32A, STK32B, STK32C, STK33, STK35, STK36, STK38L, STK39, STK4, STK40, STKLD1, STRADA, STRADB, STYK1, SYK, TAB1, TAF1, TAF1L, TAF9, TAOK1, TAOK2, TAOK3, TBCK, TBK1, TEC, TEK, TESK1, TESK2, TEX14, TGFBR1, TGFBR2, TGFBR3, TIE1, TJP2, TK1, TK2, TKFC, TLK1, TLK2, TNIK, TNK1, TNK2, TNNI3K, TP53RK, TPD52L3, TPK1, TPR, TRIB1, TRIB2, TRIB3, TRIM24, TRIM27, TRIM28, TRIM33, TRIO, TRPM6, TRPM7, TRRAP, TSSK1B, TSSK2, TSSK3, TSSK4, TSSK6, TTBK1, TTBK2, TTK, TTN, TWF1, TWF2, TXK, TYK2, TYRO3, UCK1, UCK2, UCKL1, UHMK1, ULK1, ULK2, ULK3, ULK4, VRK1, VRK2, VRK3, WEE1, WEE2, WHR1, WNK1, WNK2, WNK3, WNK4, XYLB, YES1, ZAP70
Column: 41467_2022_29835_MOESM4_ESM.xlsx-Count_table-Gene; 41467_2022_29835_MOESM4_ESM.xlsx-Fig1b_upper_left-Guide_statistics_-_αIgM; 41467_2022_29835_MOESM4_ESM.xlsx-Fig1b_upper_right-Gene_statistics_-_αIgM; 41467_2022_29835_MOESM4_ESM.xlsx-Fig1b_center_left-Guide_statistics_-_PMA; 41467_2022_29835_MOESM4_ESM.xlsx-Fig1b_center_right-Gene_statistics_-_PMA; and 5 more

Paper: PMC9018714
